Gene lists read by software from the paper's tables and supplementary files (Rummagene). Names were converted to human gene symbols, whatever the organism studied; row order is not kept.

Genes (8): CD14, CD19, CD4, CD8A, IL3RA, IL7R, NCAM1, PTPRC
Column: Table1.docx-0-Marker

Paper: PMC12657365
